Source: Rummagene, which extracts columns of genes from supplementary tables. Genes are given as human symbols even where the study used another organism, and not in the table's order.

Genes (8): HTR1E RPS23 RPS24 RPS25 RPS26 RPS27 RPS28 RPS29
Column: ic3c03153_si_001.pdf-14-Unnamed_3

Paper: PMC10828991
